Source: Rummagene, which extracts columns of genes from supplementary tables. Genes are given as human symbols even where the study used another organism, and not in the table's order.

Genes (10): STARD10 DNAH17 GRIN2B CADPS RPL10A NFYC CTTN CPAMD8 SLC25A38 OTX1
Column: 13148_2021_1027_MOESM1_ESM.docx-2-ALSPAC_N_1_050_1
Caption: The Avon Longitudinal Study of Parents and Children (ALSPAC), The Lothian Birth Cohort of **1**  Additional file 1. Additional information supporting findings of the present study

Genes (7): COL26A1 ABCG1 C17orf75 HSD3B2 TXNIP FBRSL1 ZFHX3
Column: 13148_2021_1027_MOESM1_ESM.docx-2-LBC1936_N_915_1
Caption: The Avon Longitudinal Study of Parents and Children (ALSPAC), The Lothian Birth Cohort of **1**  Additional file 1. Additional information supporting findings of the present study

Genes (6): SNAPC5 MAEL JPH3 PGS1 CPT1A PRR23C
Column: 13148_2021_1027_MOESM1_ESM.docx-3-RSIII-1_N_728_1
Caption: The Avon Longitudinal Study of Parents and Children (ALSPAC), The Lothian Birth Cohort of **1**  Additional file 1. Additional information supporting findings of the present study

Genes (7): ROBO1 PITPNC1 XIRP1 WNT5B CACNA1B TIFAB IER5
Column: 13148_2021_1027_MOESM1_ESM.docx-3-RS-Bios_N_735_1
Caption: The Avon Longitudinal Study of Parents and Children (ALSPAC), The Lothian Birth Cohort of **1**  Additional file 1. Additional information supporting findings of the present study

Genes (20): ITIH1 CDH23 WNT5B ROBO1 PBX1 MSS51 CX3CL1 HDAC4 VPS25 KCTD2 RAP1B SYNM KRT4 ABCG1 ATG9B TXNIP ZNF683 CFAP61 SREBF1 CPT1A
Column: 13148_2021_1027_MOESM1_ESM.docx-4-Gene
Caption: The Avon Longitudinal Study of Parents and Children (ALSPAC), The Lothian Birth Cohort of **1**  Additional file 1. Additional information supporting findings of the present study

Genes (17): PLPP3 SEMA3B LRCH4 RTN3 PLEC PHGDH SPZ1 SPEG RNF40 SOCS3 RGS17 MTCH1 SLC43A1 RUFY4 SMYD5 DHCR24 SGK2
Column: 13148_2021_1027_MOESM1_ESM.docx-5-Gene
Caption: The Avon Longitudinal Study of Parents and Children (ALSPAC), The Lothian Birth Cohort of **1**  Additional file 1. Additional information supporting findings of the present study

Genes (16): PLEK HDAC4 AKR7L KLHL30 SLC30A6 TLR5 CCDC24 NAV1 SPRED2 NFIA NCDN RTKN NTNG1 TXNIP PHGDH C2orf76
Column: 13148_2021_1027_MOESM1_ESM.docx-6-Nearest_Gene
Caption: The Avon Longitudinal Study of Parents and Children (ALSPAC), The Lothian Birth Cohort of **1**  Additional file 1. Additional information supporting findings of the present study

Genes (18): ITPR1 LYRM4 NSMCE4A AHCYL2 ANK1 PFKFB3 SRP72 SIRT5 OR8B4 CPT1A H2AJ TIAL1 MAD1L1 SPOCK1 MUC6 PLEC YIF1B ZC3H12D
Column: 13148_2021_1027_MOESM1_ESM.docx-7-Nearest_Gene
Caption: The Avon Longitudinal Study of Parents and Children (ALSPAC), The Lothian Birth Cohort of **1**  Additional file 1. Additional information supporting findings of the present study

Genes (20): ADCY7 RHEBL1 RAB26 LAG3 IL32 TLCD1 ABCG1 TNFAIP1 EIF2S2 LDHD EIF4EBP3 GAPDH RFPL2 KCNE1 ZNF8 KCNAB3 GP6 SLC1A5 CBFA2T3 SIRT2
Column: 13148_2021_1027_MOESM1_ESM.docx-8-Nearest_Gene
Caption: The Avon Longitudinal Study of Parents and Children (ALSPAC), The Lothian Birth Cohort of **1**  Additional file 1. Additional information supporting findings of the present study

Genes (5): SYNM TXNIP HDAC4 CPT1A ABCG1
Column: 13148_2021_1027_MOESM1_ESM.docx-18-Gene
Caption: The Avon Longitudinal Study of Parents and Children (ALSPAC), The Lothian Birth Cohort of **1**  Additional file 1. Additional information supporting findings of the present study

Genes (6): OCA2 CPT1A TXNIP HDAC4 ABCG1 SYNM
Column: 13148_2021_Article_1027.nxml--Gene
Caption: calculated for the six CpG sites and one DMR identified in the meta-analysis (Table **3**)  Odds of T2D for six CpG sites and one DMR identified in the meta-EWAS of T2DPTXNIPHDAC4CPT1ASYNMMIR23AABCG1

Paper: PMC7903628
